Gene lists read by software from the paper's tables and supplementary files (Rummagene). Names were converted to human gene symbols, whatever the organism studied; row order is not kept.

Genes (12): NEUROD1, NANOG, KLF4, MYC, PAX6, SOX2, HES1, POU5F1, ASCL1, HES5, SOX1, MAP2
Column: mmc1.docx-1-Genes
Caption: Supplementary material

Paper: PMC8327345
